Source: Rummagene, which extracts columns of genes from supplementary tables. Genes are given as human symbols even where the study used another organism, and not in the table's order.

Genes (7): IGF2BP2, FTO, YTHDF2, YTHDF1, ALKBH5, IGF2BP1, METTL3
Column: jitc-13-9.nxml-Table_1-Target

Paper: PMC12410683
